Paper: PMC8758495
Source: Rummagene, which extracts columns of genes from supplementary tables. Genes are given as human symbols even where the study used another organism, and not in the table's order.

Column: 41380_2021_Article_1249.nxml--GWS_locus_or_gene
Caption: association studies (GWASes), with more than 50 susceptibility genes/loci associated with LOAD risk(see Table **1**)  Loci reaching genome-wide significance for association with sporadic late-onset ADAPOECLUTREM2IGAPBIN1SORL1ADES-FRABCA7ADAM10APPIGHG3
Genes (8): BIN1 ABCA7 SORL1 CLU APOE APP TREM2 ADAM10
